Source: Rummagene, which extracts columns of genes from supplementary tables. Genes are given as human symbols even where the study used another organism, and not in the table's order.

Genes (12): MUC2 KCNF1 PITX3 FLNC FAIM2 IGFBP1 RHOV DKK1 CRYGN SACK1A MS4A1 RHCG
Column: 41598_2024_Article_73498.nxml-Table_5-Characteristics

Paper: PMC11437281
